Gene lists read by software from the paper's tables and supplementary files (Rummagene). Names were converted to human gene symbols, whatever the organism studied; row order is not kept.

Genes (54): ADAM23, ATP10A, BLCAP, CD81, CDKN1C, CMKLR2, DLK1, DLX5, DNMT1, DYTN, EEF1B2, ERLIN2, FANCC, GET1, GNAS, GRB10, HM13, HTR5A, IGF1R, IGF2, IGF2R, IMPACT, JAKMIP1, KLF14, L3MBTL1, LPAR6, MAGEL2, MCTS2, MEI1, MEST, MKRN3, NAA60, NAP1L5, NDN, NNAT, PEG10, PEG3, PER3, PTCHD3, PXDC1, RASGRF1, RB1, RTL1, SGCE, SGK2, SNRPN, SNU13, TRAPPC9, UBE3A, WDR27, ZDBF2, ZNF331, ZNF597, ZNF613
Column: GTC-31-0-s002.docx-0-Supplementary_Table_S1_List_of_65_candidate_genes_analyzed_for_genomic_imprinting_in_the_ferret_and_the_primer_sequences_used_for_their_analysis

Paper: PMC12825345
